Paper: PMC11826910
Gene lists read by software from the paper's tables and supplementary files (Rummagene). Names were converted to human gene symbols, whatever the organism studied; row order is not kept.

Column: CCHTS-28-1-166.nxml-Table_2-Name
Genes (9): ESR1, TP53, AKT1, MAPK1, PIK3R1, EP300, NR3C1, CTNNB1, STAT3
